Paper: PMC11719581
Source: Rummagene, which extracts columns of genes from supplementary tables. Genes are given as human symbols even where the study used another organism, and not in the table's order.

Column: ijms-26-00114.nxml-Table_8-Antibody
Genes (6): SOX17, POU5F1, NANOG, GFAP, SOX2, SMN1

Column: ijms-26-00114.nxml-Table_10-Reference_Sequence
Genes (9): NEGR1, PRPF3, NEDD4L, NMNAT1, TSHR, ELP4, LMNA, SPATA17, DAB1
